Source: Rummagene, which extracts columns of genes from supplementary tables. Genes are given as human symbols even where the study used another organism, and not in the table's order.

Genes (83): AFG3L2, PFKFB1, GLRX, PEA15, UAP1L1, DHRS7, HDAC6, DYNC1H1, MRPS35, CNN2, FUNDC2, GCLM, NEDD4L, MOSPD2, TRAPPC8, G6PD, NUP133, MTARC2, LGALS3, SLC27A4, ETHE1, FABP2, IDH3A, USP2, HKDC1, NMRK1, NCAPD2, AIFM2, ARL3, SEC24B, ATP6V1H, HNRNPH3, GLRX5, BRI3BP, TRAP1, TALDO1, ENPP1, CNP, MROH1, FAM185A, EXOC1, CARS2, PATL1, VPS33B, TIPRL, TXNRD1, AKR1B1, NUDCD3, SCAMP2, PSAT1, YKT6, MCEE, TLN1, GSTO1, IDH3B, LIMA1, PRKCI, UBR5, USP11, GFM1, ARPP21, TXN, LACTB, VPS4B, PEX5, ARHGAP1, OPLAH, UAP1, PITRM1, RCOR1, FBLN1, MXRA7, ASS1, MUSTN1, DLAT, CAB39L, ATP6V0B, C8G, INTS11, RPA1, DCP1A, MDH2, LYPLA1
Column: KAUO_A_2403956_SM8799.xlsx-Enrichment_Map_Up-Unnamed_0

Genes (29): ATP6V0B, GFM1, AIFM2, TRAP1, SCAMP2, IDH3B, MCEE, HKDC1, VPS4B, ETHE1, LYPLA1, BRI3BP, DLAT, PITRM1, CARS2, ARHGAP1, MTARC2, MRPS35, PEX5, NUP133, FUNDC2, LGALS3, AFG3L2, IDH3A, GLRX5, MDH2, VPS33B, SEC24B, IDH3G
Column: KAUO_A_2403956_SM8799.xlsx-Enrichment_Map_Up-Unnamed_3

Genes (18): SEC24B, OPLAH, MCEE, GSTO1, TMEM97, DLAT, GCLM, RPA1, ETHE1, MTARC2, HKDC1, AFG3L2, TXNRD1, GLRX, G6PD, GLRX5, LIMA1, TXN
Column: KAUO_A_2403956_SM8799.xlsx-Enrichment_Map_Up-Unnamed_6

Genes (26): DCP1A, RPA1, BRI3BP, SCAMP2, VPS33B, SEC24B, MOSPD2, ARHGAP1, FUNDC2, AIFM2, ATP6V1H, FABP2, ARL3, HDAC6, NUP133, VPS4B, ATP6V0B, YKT6, TRAPPC8, PEX5, NUDCD3, LIMA1, SLC27A4, MTARC2, PEA15, EXOC1
Column: KAUO_A_2403956_SM8799.xlsx-Enrichment_Map_Up-Unnamed_12

Genes (87): KRT8, PNPO, PRMT1, RDH12, BTD, PHKB, TNPO2, ERLEC1, NDUFA7, RAN, GSTM2, STEAP4, PTER, RBP4, CRELD2, PACSIN3, UGDH, GPD2, SLC27A6, AMBP, CRYL1, TM9SF2, ZCCHC4, FTSJ1, HEXA, SARDH, ATP11C, RHBDF1, DDO, TMOD2, LSM7, NDUFA12, GLO1, NDUFB11, DPYS, GCHFR, CISD2, HSD17B8, PHYHIP, GOLM1, EIPR1, NAT10, FOXRED1, CTSH, PGRMC2, TRIP4, SLC30A7, DHRS2, AGXT2, ALDOB, GSTK1, MYDGF, NDUFB8, HGD, UGT2A1, SQOR, SCARB2, GFUS, GBP2, FKBP8, CFP, YBX1, ATOX1, CCAR2, MYEF2, PFDN5, MTPN, NAPSA, PRODH2, MAN1A1, PXMP2, TM9SF4, IDO1, SELENBP1, NPC2, PSMB8, DDC, ASPA, PLRG1, HNF4A, CNDP1, NOP56, UFM1, POLR1C, NDUFV1, FAHD2A, COMMD9
Column: KAUO_A_2403956_SM8799.xlsx-Enrichment_Map_Down-Unnamed_0

Genes (20): DDO, NDUFB8, FOXRED1, NDUFB11, GSTK1, SQOR, PRODH2, TRIP4, GLO1, DHRS2, CISD2, FAHD2A, GPD2, NDUFV1, NDUFA7, SARDH, AGXT2, NDUFA12, HSD17B8, FKBP8
Column: KAUO_A_2403956_SM8799.xlsx-Enrichment_Map_Down-Unnamed_3

Genes (18): GPD2, UGT2A1, UGDH, CRYL1, PSMB8, AGXT2, DDC, SQOR, ALDOB, SARDH, DDO, HSD17B8, IDO1, ASPA, DPYS, SLC27A6, PRODH2, HGD
Column: KAUO_A_2403956_SM8799.xlsx-Enrichment_Map_Down-Unnamed_6

Genes (6): UGDH, UGT2A1, GSTM2, DPYS, GLO1, GSTK1
Column: KAUO_A_2403956_SM8799.xlsx-Enrichment_Map_Down-Unnamed_9

Paper: PMC11864646
